Gene lists read by software from the paper's tables and supplementary files (Rummagene). Names were converted to human gene symbols, whatever the organism studied; row order is not kept.

Genes (538): AAMDC AARS1 ABCA6 ABHD15 ABRAXAS2 ACYP2 ADAM8 ADAMTS4 ADCY5 ADGRE2 ADGRE3 ADGRG3 ADISSP ADRA2A ADSS1 ADSS2 AFDN AGO1 AGO3 AGPAT2 AIF1 AKR1C2 AKTIP ALG11 ALOX5 ALOX5AP AMPD1 ANKRD22 AP1G2 APOBR APOC1 APOC4 APOL3 AQP9 ARHGAP25 ARHGAP30 ARHGAP45 ARL11 ART4 ASPA ATP1B2 ATP5F1A ATP5F1B ATP5F1C ATP5F1D ATP5F1E ATP5IF1 ATP5MC3 ATP5ME ATP5MF ATP5MG ATP5MJ ATP5MK ATP5PB ATP5PD ATP5PO BID BLOC1S1 BORCS5 BORCS6 BORCS8 BPNT2 BTD C12orf75 C19orf38 C1orf21 C1orf56 C5AR1 C6orf120 CABLES1 CACHD1 CADM3 CALB2 CALHM5 CARMIL1 CARS1 CASP1 CAVIN1 CAVIN2 CAVIN3 CCDC134 CCDC69 CCDC8 CD177 CD180 CD27 CD300LF CD34 CD69 CD72 CD79A CD8B2 CD93 CDC42EP4 CDH5 CEACAM3 CEMIP2 CERT1 CES1 CFHR1 CFHR5 CFP CHIT1 CHL1 CKM CKMT2 CLEC12A CLEC4A CLEC4D CLEC4E CLEC4G CLEC5A CMA1 CMTM5 CMTM7 CNDP1 CNIH4 COL28A1 COQ7 COQ9 COX7A1 CPA3 CRACR2A CRBN CRISP3 CRP CRTAC1 CSF1R CSF2RA CTSE CXCR1 CXCR2 CYBA CYBC1 CYGB CYP27A1 CYP4F3 CYP7B1 CYRIA CYRIB CZIB DARS1 DEFA4 DEGS1 DENND2D DENND4B DGAT2 DGKI DIAPH2 DMKN DMTN DPT DTNBP1 ECPAS ECSCR EIF1B EIF4E2 EIPR1 ELOB ELP1 EMCN EPRS1 ERBIN ERG28 ERO1A EVI2A F12 F13B FAAH FAHD2B FAM234A FCAR FCGR1A FCGR2B FCGR3A FCGR3B FETUB FFAR2 FGD5 FGFR1OP2 FHIP2A FITM2 FOLR2 FPR1 FPR2 FRMPD1 FYB1 GAP43 GAPT GARS1 GAS7 GATD1 GBA1 GBP2 GCHFR GCN1 GDE1 GET3 GFUS GHDC GIMAP1 GIMAP5 GIMAP7 GLIPR1 GLTP GMIP GNG5B GOLGA4 GOLM2 GPAT3 GPLD1 GPR84 GPRIN3 GPSM3 GRK2 GSDME GUCD1 GYG2 GYPA H1-0 H1-10 H1-2 H1-3 H1-4 H1-5 H2AC18 H2AC21 H2AX H2AZ1 H2BC26 H3-3A H3-7 H4C1 HABP2 HACD4 HARS1 HBM HCAR2 HCAR3 HEPACAM HK3 HLA-DMA HLA-DOA HLA-DOB HLA-DPA1 HLA-DRB4 HMCN2 HYCC1 IARS1 ICAM4 IGLL1 IGSF6 IL16 IL18R1 INHBC ITPRIP JAM2 JPT1 KARS1 KEL KGD4 KIAA0040 KIRREL1 KRT23 KYNU LAGE3 LARS1 LEMD3 LILRA2 LILRA3 LILRA6 LILRB1 LILRB2 LILRB3 LILRB5 LIPE LNPK LOC102724023 LOC102724971 LPIN2 LRCH4 LRRC25 LSAMP LYRM9 LYVE1 MACROH2A1 MACROH2A2 MAOB MAP3K20 MAPK4 MAPT MARCO MARS1 MARVELD1 MB MBOAT2 MCEMP1 MELTF MESD MIA2 MICOS13 MMP8 MPEG1 MPIG6B MPZ MRC1 MRE11 MSR1 MT-ATP6 MT-CO2 MTARC1 MTARC2 MYBPC1 MYG1 MYH1 MYH2 MYH4 MYL11 MYL2 MYOM1 NAALADL2 NARS1 NAXE NDUFA6 NDUFS6 NECTIN1 NECTIN2 NECTIN3 NFAM1 NFKBIB NGEF NHERF1 NHERF2 NHSL2 NIBAN1 NIBAN2 NINJ2 NIPSNAP2 NIPSNAP3A NLRC4 NMI NOS3 ODR4 OGA OLFML1 ORAI3 ORM2 OSBPL10 OTULINL OXR1 P2RY13 PADI4 PALM2AKAP2 PALS2 PCMTD1 PCP4L1 PDE2A PDPN PHACTR2 PHB1 PHOSPHO1 PI16 PIP4P1 PIP4P2 PIP5K1C PLCB2 PLCH1 PLIN1 PLIN4 PLPP1 PLPP3 PLSCR4 POGLUT3 PPIF PPP3CB PRAM1 PREX1 PRG3 PRKAR1B PRKG2 PRUNE1 PRXL2A PSD4 PTAFR PTPA PUDP PYM1 QARS1 QNG1 RAB44 RAB6D RACK1 RARS1 RASIP1 RASSF5 RBMS3 RBP7 RCSD1 RETREG3 RFLNB RGS14 RHAG RHBDD2 RHCE RIDA RIGI RIPOR1 RIPOR2 RMC1 RNASE3 RNASET2 RNF17 RO60 RPAP3 RPE RTRAF RUSF1 S100A12 SAMSN1 SARS1 SASH3 SCAP SCD5 SCIMP SCO1 SDK1 SDR39U1 SEC14L2 SELENOF SELENOM SELENOP SEMA7A SEPTIN1 SEPTIN10 SEPTIN11 SEPTIN2 SEPTIN5 SEPTIN6 SEPTIN7 SEPTIN8 SEPTIN9 SERPINA12 SERPINA6 SERPINB10 SGTB SH3BGRL2 SHFL SHTN1 SIGLEC10 SIGLEC14 SIGLEC5 SIGLEC7 SKIC2 SKIC3 SKIC8 SLC14A1 SLC16A2 SLC18A2 SLC2A4 SLC35A4 SLC39A11 SLC40A1 SPARCL1 SPART SPTA1 SQOR SRPRA STAB1 STING1 SULT1A4 SYNM SYPL2 SYT13 SYTL3 TARS1 TBC1D10C TBC1D4 TCEAL3 THAP4 THEM6 TIMM10 TIMM22 TIMM9 TLR3 TLR8 TM6SF1 TM7SF2 TMEM106A TMEM128 TMEM164 TMEM184C TMEM68 TMEM94 TMOD1 TMT1A TNFRSF10C TNFRSF13C TNFRSF14 TNFRSF1B TNFSF14 TNNC1 TNNC2 TNNT1 TOMM70 TP53I11 TP53I3 TPSB2 TRA TRARG1 TRB TRIM72 TRIQK TSPAN32 TVP23C TYROBP UBLCP1 UFD1 UMAD1 VARS1 VNN2 VPS26C VPS35L VPS50 VSIG4 VSIR VSNL1 VSTM1 WARS1 WASHC1 WASHC2A WASHC4 WASHC5 XK YARS1 YOD1 YTHDF3 ZNF648 ZNF706
Column: mmc2.xlsx-Supplementary_file_2-Unnamed_1

Genes (946): ABCA7 ABCB11 ABCC3 ABCF3 ABHD10 ABHD11 ACOX3 ACSF3 ACSL6 ACTR1B ACY1 ADAMTS4 ADCY6 ADCY7 ADGRA2 AFDN AGO2 AGO3 AGPAT1 AGRN AHSA1 AIDA AIF1 AIFM2 AKT1 AKT2 AKTIP ALDH1A2 ALDH7A1 ALOX12 AMPD1 ANKRD13A AP1G2 AP1S1 AP1S2 AP2A2 AP3S1 APAF1 APH1A API5 APOA5 APOC4 APOL3 APPL2 AQP9 ARAF ARAP1 ARF3 ARFGEF2 ARHGEF6 ARHGEF7 ARIH1 ARL1 ARL11 ARMC10 ARMC8 ART4 ASAP1 ASMTL ASPA ASPNAT ATAD3A ATAD3B ATE1 ATG16L1 ATG7 ATL2 ATP13A3 ATP1B2 ATP5F1E ATP5MC3 ATP5MJ ATP5MK ATP6AP2 ATP6V1F ATRN AXL B3GAT3 B4GAT1 BABAM1 BCAP29 BCS1L BICD2 BID BIRC6 BOLA2 BORCS6 BORCS8 BRIX1 BTK BTN3A2 BTN3A3 BZW2 C12orf75 C1RL C1orf21 C1orf56 C2CD2L C2CD5 CA12 CAB39L CABLES1 CACHD1 CALHM2 CALM3 CAMK1 CAMK1D CAMLG CANT1 CARMIL1 CARS1 CASP3 CBL CCDC134 CCDC6 CCDC8 CCDC91 CCNYL1 CCZ1B CD109 CD180 CD19 CD200R1 CD22 CD27 CD274 CD37 CD3D CD5 CD6 CD69 CD72 CD79A CD8A CD8B2 CDK5RAP3 CEACAM3 CERT1 CETN2 CHL1 CHLSN CHMP5 CHUK CILP CLCN3 CLEC1B CLEC4G CLTB CMTM7 CNDP1 CNIH4 CNN3 CNOT1 CNRIP1 COA3 COASY COG1 COL17A1 COL5A1 COLEC10 COMMD1 COMMD3 COMMD7 COMMD8 COPG2 COPS7A COPS7B COPS8 COPZ2 COQ7 COQ9 CORO2B COX7A2L COX7C CPD CPOX CPQ CR2 CRABP2 CRACR2A CRBN CREG1 CRELD2 CRLF3 CRYL1 CRYZL1 CSF1R CSGALNACT2 CSNK1A1 CSNK1G1 CSNK1G3 CTBP1 CTDSPL CTHRC1 CTSE CTSK CUL4B CYGB CYTH1 DAP3 DCLK1 DCPH1 DCTN3 DCTN5 DCTPP1 DCUN1D1 DDI2 DDT DDX18 DDX19B DDX5 DEFA4 DENND2D DENND3 DENND4B DENND4C DGAT2 DGKI DHRS4 DHX30 DLGAP4 DMKN DNAJB2 DNAJC10 DNAJC9 DNM1 DNM3 DNPH1 DOCK10 DOK2 DPEP1 DPP9 DTNBP1 DTX3L DYNLL2 DYNLT1 ECSCR EDC4 EIF1AY EIF1B EIF2B2 EIF3M EIF4A3 EIF4E2 EIF4G2 EIPR1 ELP1 EMC10 EMCN EMP3 ENAH ENOPH1 ENPP3 ENSA EPB41L1 EPHA3 ERAP2 ERG28 EVA1B EVI2A EXOC3 EXOC3L4 EXOC5 EXOC6 EXOSC6 F8 FAHD1 FAHD2B FAM151A FAM184A FAM20B FARP2 FBXO7 FCER2 FCGR2B FEN1 FES FFAR2 FGD5 FGFR1OP2 FGL2 FHIP2A FHOD1 FIBP FKBP5 FLRT2 FLVCR2 FMOD FMR1 FNDC1 FNTA FOLH1 FRMD6 FRMPD1 FTO FUCA1 FXR1 GAA GALK2 GALNS GAPT GAR1 GAS6 GATD1 GBA1 GBP2 GCHFR GDPD1 GFPT2 GID8 GIMAP7 GIMAP8 GLMP GM2A GMFB GMPR GNA12 GNA15 GNAO1 GNG5B GNL3 GNPDA2 GOLGA2 GOLGA4 GOLGB1 GOLPH3 GOLT1B GORASP2 GP5 GPHRB GPR108 GPRIN3 GPT GRAMD4 GRIPAP1 GRK2 GRK5 GSDME GSTM3 GSTM5 GSTZ1 GTPBP1 GUCD1 GYG2 H1-4 H2AC18 H2AZ1 H3-7 HACD4 HACL1 HAPLN1 HAPLN3 HBE1 HBM HBS1L HCAR2 HCAR3 HDHD2 HECTD1 HECTD3 HEG1 HGFAC HLA-DMA HLA-DOA HLA-DOB HLA-DRB4 HLA-DRB5 HLA-F HMCN1 HMCN2 HMGCS2 HNRNPA0 HNRNPAB HNRNPR HOMER3 HPCAL1 HS1BP3 HSD3B7 HSDL1 HSPA13 HSPA1B HTT HYI IAH1 ICAM4 IFI35 IFIT1 IFIT3 IFT27 IGK IGLL1 IGSF8 IKBKB IKBKG IL10RB IL16 IMMT IMPDH1 INHBC INPP5B INPPL1 INSR IPO4 IPO9 IRGQ ISG15 ISLR ISYNA1 ITCH ITIH5 JAK2 JMJD6 JPT1 KBTBD11 KCMF1 KCTD21 KDELR1 KGD4 KIAA0040 KLC2 KPNA3 KRT17 KRT19 KRT23 KRT26 KRT3 KRT6B KRT7 KRT71 KRT75 KRT78 KRT8 KRT80 KYNU L3HYPDH LAGE3 LAMA2 LAMA3 LAMTOR2 LAPTM5 LAT LCK LGALSL LGMN LHPP LILRB5 LIN7C LIPA LOC102724023 LOC102724971 LPIN2 LRBA LRCH1 LRCH3 LRRC32 LRRC8A LRRC8C LRRK2 LSM1 LSR LTBP2 LYPLA2 LYRM9 LYVE1 MAGED2 MAMDC2 MAP1B MAP1S MAP2K2 MAP2K3 MAP3K20 MAP7D1 MAPK4 MAPKAPK3 MAPRE2 MAPT MARCO MARK3 MARVELD1 MATN2 MCM2 MCTS1 MEGF9 MFSD2B MICOS13 MINK1 MINPP1 MLST8 MMRN2 MOB1B MOB3A MOB4 MPP7 MPRIP MRPL11 MRPL39 MRPS2 MSMO1 MTHFS MTM1 MTMR1 MTMR12 MTSS1 MVB12A MVB12B MVD MX1 MX2 MYD88 MYL12B MYL2 MYO18A MYO1B MYO5A MYO6 NADK NAGA NAGLU NAPEPLD NBEAL2 NCK1 NCK2 NCS1 NDE1 NDUFAB1 NDUFB6 NDUFS6 NECAP1 NECAP2 NECTIN1 NECTIN3 NEDD4 NEO1 NES NF1 NFKB2 NFKBIB NGEF NHERF2 NHP2 NHSL2 NID2 NINJ2 NLRC4 NMI NMT2 NOMO2 NOS3 NOTCH3 NT5C NT5DC1 NTN1 NTRK2 NUBP2 NUCKS1 NUMB NUP54 OAS2 ODR4 OGA OGFRL1 OLFML2B OLFML3 ORAI3 ORMDL3 OSBPL10 P2RY13 PAAF1 PACSIN3 PAFAH1B3 PAG1 PAM PARP10 PARP14 PARP9 PCBD1 PCDH18 PCDHGC3 PCMTD1 PCP4L1 PDCD1LG2 PDCD4 PDE2A PDE5A PDLIM3 PDLIM7 PDPN PEX5 PGM2L1 PHACTR2 PHB1 PHLDA3 PHOSPHO1 PIK3C3 PIK3R1 PIK3R4 PIN4 PIP4K2C PIP5K1C PIR PITPNB PKHD1L1 PKLR PKN1 PKN2 PLA2G4A PLA2G7 PLAA PLBD2 PLCB3 PLCH1 PLD1 PLEKHO1 PLGRKT PLSCR3 PLXNA1 PLXNA2 PMPCA PMVK POGLUT1 POLR2B POLR2H PPFIBP1 PPIF PPIH PPIP5K2 PPM1B PPM1F PPP1CC PPP1R12C PPP1R18 PPP2CB PPP2R5C PPP3CB PPP6R2 PRG3 PRKACB PRKAG2 PRKAR1B PRKG2 PRPS2 PRRC2C PRSS1 PRUNE1 PSD4 PSEN1 PSMD10 PSMF1 PSTPIP2 PTGES2 PTMS PTPN12 PTPRF PUDP PVR PXK PYCARD PYCR2 QDPR QNG1 QPRT RAB11FIP1 RAB11FIP5 RAB29 RAB30 RAB37 RAB43 RAB4A RAB4B RAB6D RABEP1 RABGAP1L RABGEF1 RABL3 RAD23A RAD50 RAPGEF6 RARRES2 RASGRP2 RASIP1 RASSF2 RASSF5 RBMS3 RBP7 RCSD1 RELA RELN RFFL RFLNB RFTN2 RGS10 RHBDD2 RHOF RHOQ RHOT2 RIC8A RIDA RIGI RINT1 RIPK1 RIPOR1 RIT1 RMC1 RNASET2 RNF13 RNF17 RPA2 RPE RPIA RPL36AL RPS15 RPS28 RPS6KA1 RTCA RUFY1 S1PR1 S1PR2 SAFB2 SAMSN1 SAR1B SARS2 SASH1 SBF2 SCAP SCD SCD5 SCIMP SCIN SCO1 SCRIB SCRN3 SCYL1 SCYL2 SDC1 SDC2 SDC4 SDR39U1 SEC11C SEC14L2 SEC14L4 SELENOM SEPHS1 SEPTIN1 SERBP1 SERINC3 SERPINA6 SERPINA7 SERPINE1 SETD3 SH3BGRL2 SH3BP1 SHC1 SHFL SHPK SHTN1 SIGLEC10 SIRT2 SIT1 SLC16A2 SLC17A5 SLC18A2 SLC18B1 SLC1A3 SLC1A4 SLC25A12 SLC25A13 SLC30A7 SLC35A1 SLC35A4 SLC37A2 SLC39A14 SLC39A6 SLC41A3 SLC43A1 SLC46A3 SLC4A7 SLC8A1 SLCO3A1 SLITRK4 SMAP2 SMARCC2 SMIM1 SNAPIN SNRPA SNRPB SNRPE SNX17 SNX3 SNX4 SNX8 SPART SPG11 SRP19 SRPX STAM STARD3NL STAT2 STAT6 STAU1 STK38 STK39 STK4 STRIP1 STUB1 SULT1A4 SVEP1 SVIL SYNGR1 SYT13 SYTL3 SYTL4 TAOK3 TAP2 TBC1D10A TBC1D17 TBC1D24 TBC1D2B TBC1D4 TBC1D9B TBCEL TCEAL3 TECPR1 TESC TFPI TGFBR2 THAP4 TIMM10 TIMP3 TLR3 TM6SF1 TMC8 TMEM106A TMEM128 TMEM147 TMEM14C TMEM164 TMEM175 TMEM179B TMEM222 TMEM59 TMEM63B TMEM67 TMEM68 TMEM94 TMOD2 TMPO TNFRSF13C TNFRSF14 TNFSF14 TNNI2 TNPO2 TNPO3 TNS2 TNS3 TOM1L2 TOMM22 TOR4A TP53I3 TPBG TPCN1 TPM2 TPPP TRA TRAM1 TRAPPC11 TRAPPC12 TRAPPC2L TRAPPC4 TRAPPC6B TRB TRIM56 TRIQK TSC22D4 TSKU TSNAX TSPAN11 TSPAN31 TSPAN32 TSPAN33 TSPAN4 TSPAN6 TTYH3 TUBA1A TUBA8 TUBAL3 TUBB4A TUBGCP3 TVP23C TXNL1 UBA3 UBA5 UBA7 UBE2D3 UBE2J1 UBE2K UBE2L3 UBE2O UBFD1 UBL3 UBL5 UBLCP1 UBQLN2 UBR1 UBTD1 UBTD2 UEVLD UFD1 UNC45A UQCR10 USP4 USP47 VAMP5 VCPIP1 VPS13A VPS25 VPS26B VPS26C VPS39 VPS41 VPS50 VPS51 VPS52 VPS53 VSIG4 VSNL1 VTI1A VWA1 VWA5A WASHC2A WASL WDFY4 WDR11 WDR26 WDR37 WDR48 WDR81 XK XPNPEP1 YBX3 YIF1A YTHDF3 ZC3H15 ZFYVE19 ZNF648 ZNF706 ZW10
Column: mmc2.xlsx-Supplementary_file_3-Unnamed_1

Genes (145): A2M ABCC3 ABCD3 ACE ACOT9 AKR7A2 ALDOA ALOX5AP APCS APOA4 APOE ARPC5 ART4 C4A C4BPA C8B CANX CARHSP1 CD109 CD38 CD3D CEACAM6 CFHR1 CISD2 CMA1 COL14A1 COL1A1 COL1A2 COL3A1 COL6A1 COL6A2 COL6A3 CPA3 CPN2 CRABP2 CTSG CUL5 CYBRD1 DCN DNAJA2 EIF1B EIF4A3 ENSA ERGIC1 ETHE1 FABP3 FBLN1 FBP1 FKBP10 FKBP9 FLVCR2 FMOD FN1 FN3KRP GAPDH GBP1 GIMAP4 GNAO1 GOLM1 GPI GPNMB GRK2 HEBP2 HLA-DPB1 HLA-DRB3 HM13 HMGB1 HNRNPU HSPG2 IDH1 IFNGR1 IST1 ISYNA1 JAK2 KRT7 LAMA5 LANCL2 LAP3 LGALS8 LGALS9 LMAN1 LMOD1 LUM LYZ MAGT1 MFAP4 MT-ATP6 NAPG NIT2 NME3 NMT1 NPM1 NT5DC1 OGN OLFML1 PACS1 PALM PCOLCE PDCD5 PDIA5 PFDN5 PFN2 PHB2 PIK3R1 PLG PODN PON1 PPA2 PRELP PRKRA PROS1 PSMA4 PSMB10 PSMB3 PSMB9 PSMD10 PYGM RGS19 RPS20 SCAMP1 SEC61A1 SELENOP SERPINF1 SERPINH1 SET SGCD SLC25A12 SLC25A24 SLC25A3 SLC43A1 SLC44A1 SNTB1 SOD3 STT3A SUMO2 TMED4 TNC TNXB TRAPPC8 TRIM28 UBE2D3 VPS13A VPS25 WDR1 YTHDF3
Column: mmc2.xlsx-Supplementary_file_4-Unnamed_1

Genes (5): FLVCR2 IFNGR1 MT-ATP6 NME3 YTHDF3
Column: mmc3.docx-5-Gene_symbol

Paper: PMC12794256
